Paper: PMC9763539
Source: Rummagene, which extracts columns of genes from supplementary tables. Genes are given as human symbols even where the study used another organism, and not in the table's order.

Column: CTM2-12-e1112-s002.docx-0-Gene
Caption: used as the endogenous control gene. The sequences of primers are listed in Table **S1**  Supporting material  Click here for additional data file
Genes (8): RUNX2, ID1, ID3, RPL13A, ACAN, GAPDH, MMP13, SOX9
